Paper: PMC3248428
Source: Rummagene, which extracts columns of genes from supplementary tables. Genes are given as human symbols even where the study used another organism, and not in the table's order.

Column: pcbi.1002319.s001.xlsx-Experiments-Intended_Antigen
Caption: procedure can be found in references [19], [26] and the list of experiments in **Dataset S1**  Information on each IP/MS experiment, quantity of proteins purified in each IP/MS experiment, size of protein lists purified in each IP/MS experiment, list of sticky proteins.(XLSX)  Click here for additional data file
Genes (1076): PPARGC1A MAST2 ZNF8 CEP192 POLH MALT1 CCL18 PDLIM7 MTMR3 VAV1 RFX5 GREB1 TSC1 FUS ABL2 DTL MECOM PSMC5 E2F1 PAPOLA UFD1 HNRNPU PRMT6 XRCC4 SMC3 ZNF326 NIPBL KAT5 DROSHA BLNK USP7 INTS5 CDC25A OXSR1 PDS5B STK3 PTK2 BABAM1 MLLT1 TOPBP1 PNISR WDFY3 BUB1B TRPM2 TRIM33 HMGN1 PIAS2 MASTL ITCH GIT1 BCAR3 HUWE1 UBR5 USP37 PPP1CA MIB2 AGAP3 MDM2 BAP1 BOP1 CDK19 PPP4R3A ST14 N4BP2 TTK AKAP8 AKT1 CCNE1 ABCD3 SRPK2 SASH1 MRTFA BUB3 AGAP4 SIK3 JUNB IFT54 NCOA1 INTS8 NUCKS1 DHX57 FOXO1 EPS15L1 SIRT2 SLX4 KNL1 DUSP10 EPS15 CIZ1 PAXIP1 LATS2 BCR MAVS PDPK1 BRAT1 SMARCAL1 MORC2 TIA1 PRKAA1 AAK1 CKLF RECQL5 GADD45A USP28 FOXG1 TRIP11 LMO1 ABL1 BLM CDC20 BMAL1 ZKSCAN1 CSNK2A2 ZMYM4 ANKRD28 C1D PALM2AKAP2 AKAP1 RET ESPL1 RAPGEF2 URI1 AGFG1 PALB2 JAK2 ZNF106 CRY2 FOXK1 CHEK1 MBD4 SENP1 UPF1 INTS7 CREBBP SFSWAP MLH3 MAP3K7 SETD1A SMARCA4 ABI1 TRIM24 WDR89 TAOK3 DDX5 KNTC1 CHD6 SPAG5 RPS6KA3 RAD21 TOPORS USP5 JMJD1C ERCC5 WDR4 BRCA2 AURKC UVRAG CSE1L TBK1 GRB10 POU4F1 TDP1 PDCD4 CDKN1A SUFU RFC4 PPM1D SMARCA1 EYA2 ITK DCAF1 TNFSF9 RMI1 TIFA DBF4 DLGAP5 FLCN KDM1A SMC5 ZC3H3 DYRK3 NF1 PHIP SSBP3 TEC PIK3R4 PCNA DNAJC9 ZFYVE19 RICTOR DOCK9 UHRF1 CDK7 ATM USP4 PAK1 INTS9 JAK3 SETDB1 PSIP1 CHD8 GNL1 KDM6A TDRD3 ARHGEF2 CCDC86 UBE4B PIK3R2 EGLN1 MAX RBM15 ARFGEF2 WAPL ARHGEF16 CHAF1B SHC1 USP36 CEP290 RORA BIRC6 EYA4 CENPB ADRM1 BMX RAD52 MAML1 MAP3K2 TNRC6A PRAME PLAGL1 HDAC7 PSME3 PPP2R2B USP48 BARD1 CEP170 TAF2 TRRAP CPAP MAML3 UIMC1 PELP1 NHEJ1 METTL3 KIF23 XPA INTS6 CHD1 ATXN2 CEP350 ELL CMTR1 DDX41 ZAP70 RNF4 ATF1 CDCA3 MOV10 RIF1 BCL3 NOC3L LRWD1 CARD11 PTK2B NR2F6 CTCF ERBB4 HDAC2 IKBKB MAP2K6 KDM3A KIZ TRIM25 DDX28 POLI MCM8 MSH2 NFRKB TRIP12 RAD23B EDC4 MTA1 GSK3B PML CLOCK MAST4 NCOA6 WNT9B SUV39H1 WDR20 FBXO38 CDK2 MAP3K7CL MAP4K4 MIDEAS MBNL1 CUL9 CDCA7L NFKBIB CENPT TLK2 PTPN11 FOXC2 RBM34 SMARCAD1 FOXM1 BRCA1 USP19 TCF12 MIS12 KDM3B MAGED2 GAP43 RIOK2 VIRMA EMSY ABRAXAS2 HERC4 BABAM2 MAP2K4 MINK1 KLF9 COPS3 XRN1 ATF7 DEK DCAF8 DDX27 ARHGEF11 CASP8AP2 BIN1 DYRK2 TRAF4 TYRO3 SEC16A EML4 STK24 ARID3B WDR44 MAPK6 BICD2 ZNF592 ADNP BUB1 SP3 CYTH3 BAG6 PPP1R10 PAWR CLASP2 DHX29 ESCO2 SUPT5H PTPN12 TNIP1 HMGN3 NCOA2 CDC6 CDK5RAP2 FANCI TRERF1 TSPYL1 QKI ATF2 MKI67 CHD3 TAOK1 HTATSF1 BRD1 ERF CIC PMS2 SMG5 MLF1 FOXK2 ARFGEF1 MAML2 USP15 POT1 MED28 EZR RPL7 KDM4A PNKP WDR70 POLD1 ERCC6 LEO1 MLLT6 BRD3 AMPH PPIG ZMYND8 MAZ PPP3CA BMI1 ITGB3BP EP300 NFYA NUP50 PRKCD PCNT WRAP53 ELOA NASP BCCIP THRAP3 AURKB CYLD SMG8 DLG1 TRIP10 DEAF1 ZNF639 CTDP1 USP34 HDAC4 FAM184B CTNNBL1 DAB2IP CENPF DYRK1B RAD9A XRN2 RPA2 ZNF318 GTPBP3 POLR1F RPS6KA1 RANBP1 PAF1 CCAR1 MAP3K1 WDHD1 RC3H1 SAFB2 USP10 RXRB RCOR1 CCNT2 ERCC3 NOTCH2 EIF4ENIF1 XPO6 DDIT4 INTS1 REST CNTRL USP24 DDX17 ROCK1 WNK1 ESCO1 RFC5 CAMSAP2 TERF2IP HEXIM1 RUNX1 APTX NAGK MLST8 NR0B2 INTS3 CITED1 USP1 RANBP3 CRTC2 ILKAP NR2C1 PARP10 BAG1 RAI1 AXL HIPK2 RFXANK DDB1 FBXO28 ATR PPP1R14B LIMK1 AKT1S1 RBFOX2 SSH1 ZNF687 CDC7 CBX4 ATF7IP MCPH1 CEP152 PRMT1 NFKB1 CDC25C UBE2A SMC2 ZC3H11A PXN SETD7 ZNF768 NEDD8 PKD2 CCNA2 KIF1B CERT1 PRKCA INPP5D AKT2 IRS2 TRIP4 ATXN10 HASPIN XBP1 MAP3K20 CCNC MAK16 SIPA1 DFFA CCNF TLK1 EIF4G1 PPP5C TAF3 ARID3A TAB3 KDM5D PCM1 CHD7 SPHK1 CSPG4 CEP72 MAK BCAS2 ASZ1 PTTG1 ZBTB7A DDB2 CC2D1B TOP3A NEK7 MAP2K1 PPP4R2 FOXO3 CCDC50 MED27 CARM1 STN1 USP35 PHF2 PDK2 PPP2R5A CBX8 TOR1AIP1 IFI16 CBL PPP4C RCN1 HPS5 CHD9 PRKD2 STC2 MTUS1 E4F1 BCL11A BRF1 IRF3 NIBAN2 THAP12 TRIM3 H3C1 RBM27 BHLHE40 SMC6 PPP2R5D SCAND1 PUM2 TP73 RAD17 DCAF6 ARID5B MLLT3 TAF10 KCNJ11 SCFD1 DDX10 MDC1 TACC3 MAP4K1 ORC1 SOWAHC CCDC82 ABCC4 LCOR PPP2R3B MAPK14 CCNL2 DLG5 DACH1 FOXP3 FOXP4 AKAP13 ZMYM3 SFN UTP3 UBE2L3 PLK1 EIF3H TRIM47 ALMS1 NSL1 CUL4A DICER1 RPTOR ZNF777 BRIP1 TOM1 TRIB3 PPP4R1 ESR1 GCN1 POLE3 MED1 CDX2 TRIP6 NMI BCAR1 HGS GEMIN5 PRKAA2 STK11IP PALLD CREB1 PIK3CG SDE2 EEF2K AURKA HDAC1 CHUK PPP6C NABP1 SLK RECQL CEP76 MED24 FBXW7 POU2F1 RFC3 ELL2 NR2C2 NUMB COPS2 BTAF1 PRKRA USP9X PHLPP1 ZFPM2 TGFB1I1 SMC1A BCL11B FKBP4 BRD4 APBB1IP PHF12 PPARGC1B WDR43 NCBP2 RBM5 USP14 ANKZF1 PPP6R2 CKAP2 ARAP1 ABCB9 EGFR DCLRE1C TREX1 PPP1R13B SMG1 PHB2 CLASP1 NUP188 OXR1 DDX19B FIGNL1 SMARCA5 NCOR1 RNF41 USP47 ZNRF2 ERBB2 RBMX2 PDS5A RAPGEF6 SKI PHF6 CDKN1C GCFC2 POLL POLDIP3 RFWD3 FBXO11 ZHX1 RCHY1 H2AX PAK4 USP38 CCDC124 MSH6 XPC PAK3 ERCC4 MKRN1 RBM39 CLSPN FHL2 ZNF830 EIF2AK4 YAP1 AHCTF1 POLA2 MED23 MED14 ITPR1 GNL3 CAMK1D CASC3 GAS2 DNMT1 ASAP1 NCOA3 DCAF4 ANKS3 HPS3 CAMK4 KDM5C FANCE MISP MED17 CUL7 RPA1 INPPL1 EIF4EBP1 BRCC3 SMARCE1 BAG2 AHDC1 ORC6 FANCD2 USP33 SETX PUS1 H4C16 ASH1L MAD1L1 USP16 BANP MEN1 RFC2 DDX20 RPL7A CBX6 RFXAP AGAP1 ARAF EPS8 GADD45B GTF2IRD1 SOS2 WRN MAGEA1 POLD3 SOS1 DDX18 PAGR1 TIGAR ELF4 ARID1B MAP2K2 C2CD5 HMG20B SAFB TIPRL PHF8 KLHL13 HNF4A DHX36 CALCOCO1 RACK1 SPEN NRBF2 APC SIRT1 WDR91 IGBP1 CRTC1 TAF6 FKBP15 ENAH BRAF ZNF574 TGS1 PPP2CB CORO1A DDX31 CENPE MCM6 CCDC28A NF2 SP1 IFFO1 VTCN1 PHRF1 CASP8 RBBP4 TERF2 USP20 MCM5 CKAP2L TRIM29 PIAS1 EVI5 RFX1 CCNA1 NCOR2 TIMELESS PIAS4 USP3 FKBP5 SGO2 CASP2 DOCK4 PHC3 MAP2K3 SOX2 VCP BCOR WTAP TIPIN SYK PJA2 ARHGEF12 ANKIB1 DTX3L EYA3 ZFC3H1 KDM5B REL DAXX SUB1 DOT1L TPR POLK VPS4B RNF40 INCENP CCNK ATRX ATXN1 AKAP12 POLR2B CHTF18 UBE3A ZNF335 RFC1 HMGB3 UBR4 PAFAH1B1 IMPACT UHRF2 TSC2 MAPK3 NFATC3 RB1 DGCR8 RAPGEF1 MAD2L1 BTF3 MARVELD2 STK17A ROBO1 HEY1 SATB2 CTNNA2 NCK1 RBBP8 NUP214 DOCK10 TRIM28 SKP2 NAT10 MAPK1 ZBTB21 MCM10 KANK2 SIRT6 PROX1 SPDL1 NUMBL TBL1XR1 PPP2R1A SRA1 ZNHIT3 NFYC QSER1 RBBP7 TRIM37 MAPK7 FOXH1 CTBP1 MYBL2 CHEK2 RAD18 MAPKAPK5 NAA50 TRIM56 KMT2A UBA3 SIN3A ATN1 AATF NAA15 SUPT6H FEN1 SPAG9 UTY PTEN NELFB NFKB2 PARK7 CASP3 HELLS OBI1 MLH1 PHLPP2 SRC TAF15 EPS8L2 PAK2 PIM1 CENPH PLCG2 EEA1 P4HA2 CCNH TNFAIP3 MAG NR0B1 TRIM16 SET DDX43 ASH2L DCLK1 GET4 FANCB ZCCHC8 HDAC3 PRMT2 KDM2A CDT1 NDC80 PRCC BRD8 RNF14 TP53BP2 ZC3H13 BCAS3 CUL2 MTOR RELA SEPTIN9 ZBTB40 IRS1 SATB1 MED18 STK10 MED12 ZNF638 STIL GTPBP2 MAP1LC3A ARHGEF5 UTP18 SPDEF CDK4 SMG7 ZRANB2 ARHGAP35 WDR46 CEP43 IK ROCK2 RPRD2 CEP41 CCND1 NIN CCDC43 TAB1 ZFPM1 TCERG1 ESRRA RBM26 KAT2B SRPK1 E2F4 NCOA4 MDM4 UACA MGMT PITX1 RNF20 HLTF ILK MADD PRKAR2A ARHGAP29 COP1 CSNK2B RAF1 AHCYL2 ZWINT ANKRD17 KDM5A SNIP1 CC2D1A MYCBP2 ATAD5 TRIM21 GMEB1 ACTR5 RAD54L2 PES1 NRIP1 WDR62 ARHGEF6 NCOA5 RBM14 CIP2A EPHA2 ASXL2 UBAP2L HERC2 FAM91A1 CDKN2A DIDO1 CDC42EP1 CSNK2A1 ANKRD26 CDC42EP3 BPTF CCAR2 CRABP2 PRMT5 SNW1 PBXIP1 SEC31A CENPC LATS1 CNOT12 CSK TP53 USO1 AFDN NCOA7 KDM4B MCM7 SIK2 ERCC6L KIF22 CUL5 FOXO4 NOTCH1 CDK5RAP3 RUBCN USP32 RAB3GAP1 FTO HDAC6 KAT8

Column: pcbi.1002319.s001.xlsx-Antibodies-Antigen_Gene_Symbol
Genes (1075): PIK3CG ARHGEF2 JUNB DDB2 CAMSAP2 SMARCAL1 HMGB3 SIRT2 ZNF318 CEP290 OXSR1 STK3 RAD18 HTATSF1 CEP192 PSME3 PRMT5 BLM ARHGAP35 PRKCA CDCA3 FHL2 MCM8 MED24 TAB1 BRD8 CEP170 EEA1 DLG5 TAF6 CDK2 SETD1A SSH1 PPP2R1A KAT8 GCN1 UBE2A NOTCH2 RPL7A CNTRL SAFB HGS ZMYM3 DOT1L SETX EPS15L1 ESRRA SMC1A FEN1 MKRN1 DCAF8 WDR62 FUS CHD3 ADNP GNL3 KAT5 EYA3 AURKA AKAP1 FOXP4 MTA1 WDR4 CMTR1 USP15 HEXIM1 MIS12 MAST4 YAP1 PTPN12 MAP2K4 ZNF768 AKT1 DFFA E2F1 MTOR NR2F6 NAA50 POU4F1 PLCG2 SNIP1 FBXO11 RMI1 KDM4B TDRD3 DUSP10 EPHA2 GTPBP2 PTEN PAK4 PIAS2 BICD2 ZKSCAN1 CCAR2 BHLHE40 RBBP4 EIF4EBP1 MLLT3 SRPK1 UBA3 BUB1B NF1 BMX USP32 NCOR1 PAF1 KDM3B RPS6KA1 CALCOCO1 MAZ AATF MLH1 RFC5 PPP4R2 UVRAG FANCD2 TIPIN PMS2 ERCC4 USP34 NCOR2 CSPG4 ZFPM2 PHLPP1 UTY HERC4 TRIP12 SRC VIRMA NIBAN2 DCAF4 TEC CDK5RAP2 RB1 PPP2CB AKT1S1 POT1 QSER1 RACK1 TGFB1I1 ZBTB7A CLOCK PROX1 E4F1 MAML2 CKLF DCLRE1C NUP214 CYTH3 RELA MAML1 CDX2 CCDC82 PTK2 TOPBP1 DIDO1 ZWINT TOPORS TIA1 PRKAA2 SIK2 MAP4K4 MAX AURKB UBE3A TRIM37 HPS5 EIF3H RORA NHEJ1 ZNF335 GIT1 RCN1 ABI1 WDFY3 DDX43 PPP4R3A QKI FIGNL1 PNKP RBMX2 CUL7 COP1 MDC1 TIMELESS POLD3 NSL1 RFWD3 USP24 CEP41 ERBB4 ANKRD26 BRD1 RAD9A PAGR1 ZHX1 MCPH1 RAF1 EDC4 TIPRL BRCA2 CNOT12 OBI1 RFC3 TREX1 PIAS4 USP37 DDB1 HDAC1 PAWR NELFB RAD52 ARHGEF5 TRIM24 SYK UACA NCOA1 MAP1LC3A ABCD3 SMG1 PTTG1 SPAG9 CBX6 KNL1 ZNF639 C1D RNF40 BAG6 NFKB1 BCR SMARCA5 IFFO1 USP5 TIFA TRRAP ESCO1 CHD7 RPTOR CRTC2 SGO2 MAGEA1 CEP72 CENPH TLK1 PHC3 UBE4B PPP5C RFXAP CTCF NCK1 SIRT1 MRTFA SIK3 GREB1 BAP1 DYRK3 EGFR DHX29 PRKD2 ADRM1 USP48 USP14 PPP4R1 USP36 ESR1 C2CD5 ELOA ATRX MAP3K2 EYA4 MED28 COPS3 ARID1B TOR1AIP1 CIC EVI5 ARHGEF12 MBD4 MORC2 TRIP4 CTBP1 WRN SRPK2 GTF2IRD1 SAFB2 NR2C2 UBE2L3 DACH1 RAD21 CUL5 AGAP3 RCHY1 VCP KDM2A CBX4 VTCN1 PPP2R3B LRWD1 AHDC1 BRF1 MLST8 MAP2K6 ZNF777 ZNF592 PDCD4 CCND1 MINK1 TRIM47 DEK SASH1 MAD2L1 TRIM25 USP9X DDX27 SENP1 MAPK14 NRBF2 REL ZNF830 CARM1 MAP3K7 CASP8AP2 CBL TNIP1 IRS2 TRIB3 ASAP1 NFATC3 PHF12 SIN3A SLX4 GET4 GAS2 ZNF574 CLSPN LMO1 TCERG1 AHCYL2 TERF2IP RECQL DLGAP5 SOWAHC MAML3 PAK2 CHEK1 DOCK4 RCOR1 RXRB CDKN1A PPARGC1A POLD1 RFC1 DDIT4 WDR46 DDX31 VAV1 ARFGEF1 SMARCA1 PRKAA1 RANBP3 PJA2 ROBO1 POLE3 MAVS EPS8L2 USP35 HMGN1 CHD9 SUFU IK CBX8 NIPBL IFT54 PPP4C THRAP3 ORC6 E2F4 MAP2K2 TBL1XR1 DNMT1 ARID5B UIMC1 DAB2IP DLG1 PHIP CASP3 RNF20 SP1 ERCC5 PPP3CA USP38 RBM39 HDAC6 CCAR1 NR0B1 RAPGEF2 PIAS1 AGAP1 MAK SSBP3 FBXO38 MLLT6 HPS3 ZNRF2 CRTC1 TSPYL1 XPC DOCK9 ATXN1 DDX18 CDK4 XPO6 P4HA2 BCAR1 HUWE1 GRB10 SDE2 IKBKB NCBP2 RNF41 UTP3 CSNK2B NCOA3 APC MIDEAS BRIP1 SOS2 ENAH HDAC4 DEAF1 MADD AMPH NUP188 CDC42EP3 HDAC7 WDR44 BUB3 NABP1 TAOK3 CLASP2 PCM1 NIN PUS1 ZNF106 MED12 ANKIB1 ZNHIT3 HLTF ATM XBP1 HIPK2 EIF4ENIF1 CDK5RAP3 PBXIP1 ATR INTS8 MAP3K1 PHF6 RBFOX2 MARVELD2 FOXO3 SEC16A PPIG ZFPM1 PSMC5 CPAP ITCH EPS15 DICER1 ZC3H3 BRAF WDR89 RAB3GAP1 TLK2 CSNK2A2 TRIM28 CEP350 RAD17 WNT9B POLK BTF3 KMT2A DYRK1B CENPC SPAG5 CCDC43 POLDIP3 VPS4B PRKRA TAF15 TTK PLK1 ATN1 IFI16 ZNF326 EYA2 PKD2 ZMYND8 ZMYM4 CHD6 CDC25A CCNA2 PPARGC1B POLH TRIM21 SMG5 PUM2 RAD23B SPDEF TCF12 SPEN JAK2 ZCCHC8 ARID3B CENPF FOXO1 TRIM29 MAK16 ROCK1 PRAME FOXG1 CDK19 RFXANK HASPIN SFN SUPT5H UHRF2 NMI SKP2 ERF KDM5A KIF22 PPP1CA NRIP1 PSIP1 ARHGEF6 HDAC2 PALM2AKAP2 RAI1 USP16 AKT2 RBM27 BCL11B PPM1D RC3H1 ATF7 MDM4 WDR91 CREB1 TAOK1 SUPT6H FKBP15 STK17A H3C1 SFSWAP ABRAXAS2 ASZ1 SKI MBNL1 BRCC3 AFDN PRCC BIN1 RAPGEF6 CDC7 DCLK1 ST14 IRS1 TPR LEO1 SUV39H1 AGAP4 ANKRD28 CRABP2 HEY1 KDM6A CSE1L FBXO28 DHX36 NFKBIB PPP6C BAG2 CTNNBL1 WDR70 UBAP2L CENPT USP47 CC2D1A WDR20 PHF2 GNL1 RNF4 CDK7 SATB1 SPHK1 PDS5A RAPGEF1 TGS1 AKAP13 RBM15 NR0B2 ARFGEF2 ZFC3H1 CREBBP TRIM16 NUMBL PPP2R5D MAGED2 USP1 LATS2 NUMB N4BP2 PARP10 PRKAR2A MDM2 XRN2 THAP12 POLR1F ACTR5 WRAP53 UBR4 PALB2 MAPK6 KIF23 ERCC6L USP4 NFRKB PPP6R2 STK11IP KDM5D RPA1 TP53BP2 FAM184B CCNA1 INCENP CHUK ARHGEF11 SEC31A ATAD5 ELF4 H4C16 RANBP1 PARK7 WDR43 POLL UBR5 SCFD1 WNK1 DNAJC9 GAP43 NCOA2 SMC5 APTX TYRO3 PRMT2 APBB1IP ZNF638 CLASP1 STC2 BUB1 NFYC ZRANB2 ATXN10 CAMK1D ANKRD17 BOP1 PPP1R13B HDAC3 MED18 PES1 ASH2L PIM1 RPL7 ERCC3 TP73 TRIP6 CARD11 MSH2 ZC3H13 ARID3A POU2F1 KIF1B NF2 MAP2K3 GADD45B USP19 SP3 INPPL1 PML MAG KLHL13 KDM3A PIK3R4 CDC6 RBM34 MYBL2 UTP18 DROSHA SMARCAD1 JMJD1C BABAM1 MKI67 MLLT1 TRAF4 MCM6 USO1 MAP4K1 CRY2 ARAF LATS1 TRIM33 FANCB BCAS2 TRERF1 HMGN3 ELL2 SRA1 TAF3 TSC1 EPS8 PPP2R5A MGMT CYLD SLK TBK1 FAM91A1 TRIP11 RICTOR AKAP8 CEP152 CIZ1 NUCKS1 ZC3H11A CHD8 RNF14 GTPBP3 ITK ANKZF1 MED27 CCNE1 CDKN1C PDLIM7 SHC1 CCNK NEDD8 MAP3K7CL RBM5 ABL2 BAG1 PLAGL1 RFC4 PPP1R10 POLR2B MISP PAXIP1 CCNF FBXW7 NAGK MALT1 MAPK1 STK24 CITED1 ABCC4 TNFAIP3 TAF2 BRAT1 NAA15 IGBP1 USP28 ZNF8 MAPK7 RUBCN CDC25C SPDL1 CDC20 CCL18 CIP2A ZAP70 ESPL1 BABAM2 CCDC28A RBM26 TACC3 NCOA6 INTS7 CDC42EP1 SCAND1 BANP ASXL2 RIF1 CCDC124 MAP2K1 FTO CCNH FKBP5 REST DOCK10 PXN EZR MTMR3 WTAP SETDB1 BRD4 MCM7 SET WAPL DAXX FOXH1 H2AX CCNT2 TP53 FOXC2 TSC2 NUP50 CTDP1 CSNK2A1 RUNX1 PDPK1 DTL KCNJ11 CDCA7L HMG20B PAPOLA ESCO2 RFX5 CKAP2 RBBP8 SNW1 COPS2 BRD3 NASP DYRK2 NCOA7 EEF2K ILK NAT10 BPTF PTK2B USP10 ANKS3 MEN1 PHB2 HELLS UHRF1 SMC2 DDX19B SMG8 FKBP4 KLF9 RPS6KA3 ATF1 RPA2 BCAS3 TNRC6A KDM5B SOS1 CHTF18 CDT1 NDC80 CUL2 PTPN11 DTX3L MED14 KIZ BCCIP MLH3 RPRD2 STN1 ITPR1 OXR1 BMI1 RBBP7 PHF8 CHD1 USP3 BRCA1 MYCBP2 NOC3L UPF1 ZFYVE19 BARD1 CC2D1B PALLD ABL1 MIB2 PCNT FOXO4 NOTCH1 DDX28 LIMK1 KANK2 CASC3 ARAP1 POLI BMAL1 CCNC GEMIN5 MED23 FOXK1 RECQL5 PIK3R2 MAD1L1 MAPKAPK5 PPP2R2B NCOA5 ARHGEF16 PELP1 PNISR PPP1R14B MASTL DCAF1 PAFAH1B1 CCDC86 MAPK3 CASP8 BCL3 MAST2 RAD54L2 CHAF1B TRIM3 MSH6 MTUS1 ATF2 BIRC6 XPA KDM5C ARHGAP29 WDHD1 ROCK2 TRIM56 HNF4A TRPM2 AKAP12 SETD7 SMC6 UFD1 ZNF687 MLF1 KNTC1 IRF3 CHEK2 HNRNPU FLCN USP20 PRMT6 PRMT1 DCAF6 CSK RFC2 DHX57 PDS5B AHCTF1 ERCC6 DBF4 CORO1A EGLN1 FOXP3 PAK1 TNFSF9 BCL11A ASH1L POLA2 NCOA4 ATF7IP INTS3 SIPA1 LCOR HERC2 BCAR3 INPP5D PAK3 SMC3 EML4 NEK7 USP33 RFX1 KDM4A USP7 TRIP10 PITX1 NFYA RET DDX5 XRCC4 PRKCD EP300 IMPACT DGCR8 CUL9 JAK3 CASP2 ABCB9 TIGAR EIF2AK4 BLNK GMEB1 INTS9 DDX20 STIL INTS5 CENPB GCFC2 PHRF1 RIOK2 KAT2B ITGB3BP FOXK2 CAMK4 ORC1 ELL DDX10 MCM10 AAK1 INTS1 TERF2 INTS6 PHLPP2 PDK2 NR2C1 MOV10 BCOR DDX17 EIF4G1 GADD45A MED1 SATB2 MECOM FANCI BTAF1 SMG7 NFKB2 SMARCA4 STK10 AGFG1 DDX41 CEP76 CENPE MCM5 METTL3 CCNL2 GSK3B RBM14 CERT1 ERBB2 SIRT6 MED17 SOX2 TAB3 URI1 MAP3K20 SMARCE1 CCDC50 FANCE KDM1A AURKC SUB1 CUL4A CKAP2L TOM1 CDKN2A ATXN2 ZBTB40 XRN1 PCNA EMSY ZBTB21 TOP3A FOXM1 ILKAP CTNNA2 AXL CEP43 ALMS1 TDP1 TAF10

Column: pcbi.1002319.s001.xlsx-Non_specific_proteins-GENE_Symbol
Genes (285): MYO1C KGD4 TPM3 ANXA9 DYNLL1 WARS1 RPS18 TUBB2A PCBP1 CAPZB RPS23 ATP1A1 NONO ACTN1 PRPH MYH11 HNRNPDL MYO18A MRPL12 SF3A1 TUBA3C SYMPK PCBP2 RPLP1 ATP6V1E1 HSP90B1 HSPD1 HNRNPR DCTN3 ANLN TUBA1B DCTN1 EEF1A1 RPS17 MYO10 ACTC1 FLNA TUBAL3 TUBB1 RPL13 HSPA5 ANXA3 ANXA5 ENO1 MRPS31 CORO1C HSPA8 MYO9A DNAH10 SPTAN1 ATP6V1B2 GSN RPL10 DSG1 RPL5 ATP5PD HSPA4L CSTA HRNR HCFC1 CAPZA1 ATP1A2 RPL28 KPNA4 MYH14 JUP MRPL37 RPL7 RPS26 RPS9 HNRNPA1 TPM4 SF3B1 MYO1D CCT6A KPNA6 HSPA1B TUBA3E MKI67 MRPS9 HSPA4 RPL18 KPNA5 MYO5A AHNAK RPL12 MYO1F RPS4Y1 ANXA4 S100A9 LARS1 CLTCL1 FN1 HNRNPC CLTA DNAJC7 HNRNPA2B1 MYL9 HSPA2 VIM DNM2 RPL11 CAPZA2 SF3B3 DNAJA2 RPL4 DNAH5 CCT5 HSPB1 DNAJB4 CCT2 SNRPG RPLP0 ACTB LMNB2 ATP2A2 FLG2 MYO6 DNAJC17 HSPA6 AHNAK2 DNAJC9 MYO7A RPL35 KPNB1 MYH7 KPNA2 DKC1 CCT4 MYH4 HNRNPL PLEC FLNC RPL17 ATP6V1A RPL6 EPRS1 MYO1E COPZ1 RPL29 AARS1 MRPS14 CKAP5 TUBB ANXA2 HSPA1L RPL24 RPS3A RPS4X DNAH17 FGA HNRNPA0 TUBB4B DYNC1H1 CCT8 RPL26 EEF1G TMPO RPL10A CCT3 HSP90AB1 MRPL10 TUBB2B TUBA1C HSPE1 ATP12A RPS2 ATP5F1A B3GLCT DYNC1LI1 RPS24 KARS1 DYNC1I1 DYNC2H1 RPS20 EEF1E1 RPL27 HSPA1A TUBB6 DYNC1LI2 LMNA DYNC1I2 ACTL8 MRPL11 RPL19 ATP5PB FLG KPNA1 HSPA9 LAMB3 MYH9 DNAH8 RPS8 EEF2 MRPL39 SFPQ DYNLL2 DNAJB6 RPS6 VARS1 SPTBN4 KIF2C DSP ACTA2 ANXA1 RPL9 LYZ RPL30 MYO9B MYO1A ACTN3 DNAJB11 ACTN4 TUBA4A RARS1 DNAJA3 MRPS27 RPL22 ACTL6A MYO18B HSPH1 IGSF3 CDSN CLTC ATP5F1C MYH10 CAPG MYL3 EEF1D CCT7 CTTN RPLP2 RPS13 DCD EEF1A2 RPL3 ATP5F1B RPS16 DNAJC10 AFAP1 ATP5PO MYL6 NUMA1 RPL8 ATP1A3 RPS19 MYL6B IARS1 LMNB1 MYL4 RPS7 GFAP TCOF1 DCTN2 RPS11 MYO1B CCT6B RPL31 ACTG1 HNRNPU DNM1L SPTBN1 RPL23 RPS5 GAPDH NOLC1 TUBA1A RPS3 DNM3 FLNB RPS15 HSP90AA1 MYH6 TUBB3 SF3B2 DSG2 ANXA6 RPS14 MYH3 MYH1 MATR3 DNAJB5 DNAJA1 RPL14 MYH2

Column: pcbi.1002319.s002.xls-Top_1_Percent-Protein_1
Caption: combined weighted score may provide better results than using a single equation (Fig. S6, **Dataset S2**)  Scores for top 1% predicted PPIs by each method.(XLS)  Click here for additional data file
Genes (631): SEC13 KHDRBS1 HNRNPH2 GIT1 ZEB1 BCAR1 RICTOR POLE MLH1 INTS8 BCLAF1 CSTF3 INO80C KIF14 ARMC8 NOP58 EIF3E P4HB YWHAE PAF1 RBM15 FIP1L1 ANAPC1 POLD1 EIF3M SMC3 PAK2 PPP4R3A STK3 STRN3 MSH6 ZNF217 KIF23 TSC2 PDHB WASHC1 PPP4R3B MTREX HUWE1 RANGAP1 NUDC USP9X RBM10 TAOK3 GEMIN5 USP14 ING1 NEDD1 PLRG1 NHSL1 RAD21 TP53BP1 BRCC3 AFTPH NPLOC4 RCOR1 ABRAXAS2 TBK1 CCAR1 SAP130 PRDX1 KDM5A EXOSC6 NUP214 IRF2BP1 RANBP9 HNRNPAB SLX4 NAT10 PSMB3 ING2 CPSF3 PRPF6 DDX52 RBBP5 MED25 GTF3C2 DCP1A ARHGEF7 SMU1 RPL23A DDX20 YWHAB MBIP RPA1 PPP4R1 POLR2A BCR TOP1 DPF2 ITSN1 ARID4B EIF3B PRKDC WASL USP7 TPI1 DDX21 H4C16 PRMT1 H2AC8 BBX SNRPA1 DBT PFKL CLASP2 ILF3 AHCYL2 ZHX2 BCAR3 EXOSC2 ELL2 NHSL3 SMARCA2 TSC22D4 FEN1 BRD7 SMC4 H1-1 TAF4B STRN4 GAPVD1 PRDX2 U2AF2 ZNF592 WDR26 SRP54 HPS6 DDX46 SAP30BP MED20 CAMK2G SNRNP200 GMNN EPS15L1 YBX1 MSL3 U2SURP POLR1B WDR5 TFIP11 MED26 PACS1 PARP1 ANAPC2 CHD8 SUPT16H POLR1A RFC3 GTF3C5 INTS6 NUDT21 LDHA DHX15 RBM14 PPP2R1B INTS6L CSTF2T RPS27A TAF10 DIAPH2 TCP1 PSMC5 CHERP PER1 HPS5 PIK3C3 ABI1 TBL1XR1 ZMYND8 ACTR1A EIF3F GATAD2A CTTNBP2NL TANC1 GIT2 PSMC1 EHMT1 PPP6R3 H2BC21 TOP2B PIK3R4 BLM SRP14 MSL2 DHX38 SIN3A CTR9 EIF2S1 GTF2H1 MAP4 DDX23 CCNT1 EHMT2 SMC6 ASH2L GTF2H3 NFRKB NCAPD2 AHCTF1 CHD3 BRCA1 MED14 SART1 GTF3C1 PAN2 DIAPH1 AFF4 MCM7 CSE1L EXOSC4 ALDOA SEPTIN7 CPSF1 TOP2A SRRM2 MCM4 TAF15 CDC23 RFC5 RBSN CDK11A PYCR2 TKT TRIM16 CDK3 KDM1A ELP4 XRCC1 MTCL1 WASHC5 ANAPC7 SPAG5 TRIM28 DFFA LRRFIP1 PGK1 STRIP2 NACA TUBGCP4 FANCA NOP56 THOC5 PSMC2 MAEA CDC5L ELOC MED23 RFC1 EBNA1BP2 PSME2 STRIP1 CSTF2 UBQLN4 EFTUD2 PRPF4 WDR33 WASF1 INTS5 TERF2IP PFKP NELFB ERCC6 KCTD3 CHAF1B ATR SEC16A VAC14 DSN1 PUM1 CYFIP1 CNOT9 SUDS3 NPM1 FANCG POLR2H SEPTIN8 CSNK2A2 ATXN1L GTF3C3 SSBP3 COPS5 RPL21 FIGNL1 PRPF19 TRIP13 MED13L THOC6 XPO1 CDC27 CNOT7 THOC1 ADD1 COPS2 EIF3D INTS1 MED1 FUS PCF11 SMARCC1 DOCK7 MED13 XAB2 SMC2 IQGAP1 SIN3B ALYREF CNOT3 API5 DDX17 PPP4C CHD4 BRMS1 TBL3 ZBTB2 MAGED2 TUBG1 ALDH18A1 CDK7 PTBP1 BRMS1L HDAC1 SMARCA4 BECN1 RAVER1 CTNND1 RPRD2 SF3A3 RALGAPA1 EIF4A2 CYFIP2 UBTF SNRPD3 MAP2K2 MED18 EIF3A TBL1Y H4C1 SHMT1 VIRMA NCAPH TBL1X TLN1 CNOT2 GTF2I CSNK2A1 NOP2 DDX50 CLASP1 RRM2 UBA52 CTBP2 MED16 HNRNPF MTA2 EIF3CL PHGDH RELA ARHGEF6 AIMP1 CBLL1 BAG6 HMG20B ARID2 FASN TAF6 LEO1 PIH1D1 RBM25 PLOD3 OSBPL10 RANBP2 PRKAA1 PRPF40A VASP PRKD3 SCAF8 PLOD1 PDHX RBM39 AGAP1 NBN CDK9 NUCLEOLIN RREB1 TUBGCP3 PATL1 PSME3 MEN1 RRN3 ATF7IP IGBP1 NCOA6 YEATS2 RBBP7 ERCC3 KIFC1 MED15 ATF2 INTS7 GSE1 MCM5 OGDH INTS12 CHMP5 PRMT5 KCTD15 MSH2 PDXDC1 MBD3 WASHC2A ORC3 SEPTIN6 ERCC2 NDRG1 MOB1A PPP2R1A DIDO1 NFKB2 MCM3 PSMB1 INTS4 NUP88 PDCD6IP U2AF1 UVRAG WRNIP1 DPYSL2 RO60 PCYT1B MLLT1 EIF4G1 UBL7 RACGAP1 ILF2 ELAVL1 HDAC2 PSMC4 RFX5 PRPF8 TARDBP WDR36 BABAM2 SEC23A PPFIA1 PSMA6 SRP68 SNW1 THOC2 H2AC12 JUNB INTS9 CNOT12 RPA2 GCN1 PPIA CHUK WTAP NCOR1 ELP1 SNRPA SMARCC2 REL MAP3K2 CSTF1 FAM91A1 EXOSC9 EIF4A3 RNF40 PIKFYVE XRCC5 RPL7A PCBP3 NHP2 RUVBL2 STRN RPL15 H1-10 INTS2 MCM6 NFKBIE NCKAP1 MCM2 DLST TUBGCP6 HELLS CDK19 ANAPC5 XRCC6 RNF20 PSMD3 HNRNPM DCTN4 RAB3GAP2 CCND1 CD2BP2 SMC1A FTH1 TUBGCP2 MED4 CNOT1 MAP3K7 RFC4 HLTF ELP2 PUF60 INTS3 DLAT ATRX DIABLO HNRNPD CCDC6 G3BP1 YWHAG POLR1G SMARCD1 COPS8 TUBG2 RPL13A DARS1 SMARCB1 MED24 EP400 INPPL1 PARP9 STAG2 TACC3 MRE11 USP39 WDR91 HEATR5B RCOR3 TJP1 KIF4A HMMR DDB1 HNRNPK EXOSC10 MAD1L1 EIF3I ARID1B CDK6 MBD2 DDX5 DERA PBRM1 PDS5B DHX9 CCAR2 CDKN2AIP RANBP10 DLD YWHAZ CDC16 POLDIP3 STAM RMI1 ARHGEF2 KCTD20 PSMD2 EIF4A1 RBM17 SAFB2 LDHB YWHAQ SMARCD2 PKM PDS5A POLR2E NIBAN2 MDC1 SEPTIN9 TPR CCNH TLK2 PHF21A MED12 TAF4 IKBKG WNK1 KIF5B SMC5 SSRP1 CDC73 INTS11 TSC1 RBMXL1 LRWD1 DDX19A SPAG9 MTA1 UCHL5 PLIN3 PRPF3 NRBF2 HDLBP WASF2 CTBP1 SET ERCC4 CAND1 NUP153 RIF1 UIMC1 KHSRP UBA1 DEK PHKB CLIP1 OSBPL11 PFKFB2 AQR HNRNPA3 RFC2 MZT2B GIGYF2 SMG1 G3BP2 PRDX6 FUBP1 GATAD2B PPP1R10 MED17 DDX39A CPSF6 ACTR5 POLR1C LARP7 SMN1 THOC3 MED8

Column: pcbi.1002319.s002.xls-Top_1_Percent-Protein_2
Caption: combined weighted score may provide better results than using a single equation (Fig. S6, **Dataset S2**)  Scores for top 1% predicted PPIs by each method.(XLS)  Click here for additional data file
Genes (630): CTR9 KHDRBS1 IQGAP1 GTF3C5 NIBAN2 TRIP13 NHSL1 PSMC2 CLASP1 MED1 HUWE1 TLN1 TPI1 DFFB PIKFYVE ALDOA CYFIP2 PDXDC1 TLK1 FUS IPO5 PIK3C3 CDK11B MOB4 KMT2A NUDC SCAF8 CBLL1 FLII RBM25 FANCA ATF7 THOC3 FIG4 MED13L NCAPD3 OGDH UBQLN1 INTS10 UBA1 CUL4A GIGYF2 CIC SNRPN PUF60 SMN1 PHF12 POLR1C RPL15 NRBP1 PPP1CC FNBP4 BARD1 DDX3Y CSE1L NCAPG ERCC1 GTF3C4 RPL7A CSTF3 PRPF6 NCAPD2 GPI FEN1 ELL2 BCAS2 RPL21 WDR5 DDX23 ABI1 EXOSC2 WASF1 ELOB GTF2I MTREX TUBGCP4 MED27 GSE1 PRDX1 PSMD1 XRN2 TAF15 KMT2C PSMD3 PPP1R12A FIP1L1 TANC1 EIF3E PHF21A NHP2 WASHC4 EIF3B RPS27A PABPC1 DDIT4 ABRAXAS2 MAPK8IP3 WTAP SNRNP40 SMARCD1 GATAD2A TBL3 HDAC3 MCM3 EXOSC10 HEXIM1 MTA3 RANBP10 ELOA WAC HPS3 HEATR5B VIRMA ARHGEF2 NUP93 LDHA ARID4A ATRIP SMARCB1 NHS ZZZ3 SAFB MBD2 TBL1Y CHTF18 SSBP4 TACC1 SMARCC2 ANAPC2 RAD50 ORC3 HMG20B EIF4A1 MED16 RCN1 CNOT7 PKM RPAP3 KIFC1 ACTR8 CNOT9 CAND1 TFIP11 DNTTIP1 INTS2 GATAD2B ELAVL1 PDHX WASHC1 ABR POLD2 ADNP CTBP1 POLR1G RAN RCOR3 MED15 CDK7 RXRB COPS5 HOOK3 H1-1 C4B PFKM RUVBL1 EIF3C DOCK8 NANS NDRG1 CCNT1 H4C1 INTS7 MED29 OGDHL INO80E UXT WDR26 XPO1 H4C16 GIT1 RPL13A SHKBP1 THOC6 NPM1 WIZ CTNND1 AFF1 SNRPA1 HP1BP3 INTS1 OSBPL9 USP9Y YWHAQ H1-3 CHAF1A ING1 SEC24C MSL2 CHD5 PRDX2 CLIP2 MCM5 MED23 STRIP2 RFC5 GTF2H3 SYNRG THRAP3 STK4 HSPBAP1 RREB1 CHUK INTS4 ARHGEF7 TAB1 CEP170 SMG1 SAP30BP ZNF687 EDC3 SETDB1 GTF2H1 SMC5 SHMT2 COPS6 PLIN3 PCBP3 SOWAHC ABRAXAS1 CSTF1 STRN3 GTF2IRD2B PCYT1A STRIP1 TAF6 USP39 RFC4 UFD1 RFC1 LRCH1 BECN1 FOSL2 MLLT1 SRP14 DDX46 USO1 KCTD1 EIF4A2 WDR37 PPP4R3B RBM10 NOL4 EIF3F INTS5 KIF23 YWHAE RBBP7 INTS6L IK API5 TBL1XR1 EBNA1BP2 ZNF217 IKBKB KLC2 KIF14 CNOT10 MCM2 SET WASF2 POLR2B PSMC1 TRRAP ILF3 RPRD2 PWP2 ENAH COPS7A KDM1A OSBPL11 RAB3GAP1 SMC3 HMG20A PDCD6IP WASHC5 NCAPH VTA1 CSNK2A1 RFXAP SUDS3 PPP4C ARID4B BRCC3 MED24 SNRPE ZNF592 PAN3 BIRC6 EIF4A3 POLR1E AIMP2 CSTF2T U2AF2 STK25 SNW1 ERCC4 HNRNPF TANK NUP88 PHGDH STRN4 HEATR1 THOC1 EHMT2 PGBD3 CTBP2 EXOSC8 PRDX6 SNRNP200 NCKAP1 U2AF1 TAF7 CAPRIN1 H2BC13 SMARCC1 SMU1 NOP2 EXOSC7 EWSR1 XRCC6 ATXN10 ANAPC1 GCN1 GTF2H4 MCM4 PFKP ARHGEF6 WDR77 PPP4R3A AZI2 GTF3C3 NOP58 CD2BP2 DHX9 QKI RRM2 COLGALT1 PSME1 MED4 CDT1 EXOSC6 MED13 CNOT2 LEO1 RIF1 PIH1D1 PPP2R1B MBD3 SAR1A HDAC1 RBMXL1 PRPF19 ARMC8 CDC16 BTBD10 ZHX1 PFN1 BRMS1 SYNCRIP NBN SRRM2 CDK19 NRBF2 PRPF40A CDK2 CLP1 SACK1D AGAP3 RPL23A WDR33 RMND5A MTA1 CDK4 TUBG2 DDX52 TP53BP1 SKIC8 PGK1 RBM39 EIF2S1 TAOK1 SART1 FUBP1 DAXX UBE4B SMC1A MAP2K1 CNOT3 PAK1 TUBGCP3 TUBG1 NUCLEOLIN FASN ARID1A PSMB5 CDC73 MED17 PPP4R2 SMARCA4 CCNH TBC1D7 RACGAP1 H1-2 INPP5D NFKBIB HNRNPH2 NELFCD FTH1 RBM17 PRPF3 TOP2B U2SURP NUP153 WAPL RNF20 RFC2 GEMIN5 NFKBIE SMARCA2 PSMC5 EPS15L1 PATL1 FBL NFRKB DIAPH3 MLH1 FANCB VPS45 DDX5 ALYREF ZNF516 PPIA LDHB MED8 PRPF31 PPP2CB CPSF2 CDC23 INTS11 MAPKAP1 INO80 HLTF INTS3 SRP72 HNRNPAB CNOT1 PRPF4 DTX3L EIF3L CRY2 HDLBP ALDH16A1 EIF3H STAG1 DHX15 TRAF7 GTF3C1 FTL CCAR2 PDS5A TOP1 STAG2 MAGED2 WRNIP1 PUM1 NFKB1 THOC5 TUBGCP2 OXSR1 PPFIA2 RANBP2 ACTR1B ZNF639 UIMC1 BRMS1L PDHA1 MED30 CPSF3 SUPT16H EXOSC4 BAG6 RBM14 NUP62 AIMP1 EIF4G1 ARID1B EXOSC3 KDM5A DLST KAT8 NACA TAF9 PRMT8 PPP4R1 RALGAPB PMS2 NCAPH2 CNOT12 EIF3A MED18 POLR2E WDR82 MED20 AHCYL1 CHERP LARP7 ERCC2 POLR1B MED26 SCML2 YWHAZ WASHC2C GEMIN4 RBBP5 PLOD1 KIF4B NOP56 ZC3H13 RPA1 INTS9 NUP214 MED14 HNRNPUL1 PHKA2 DDX50 UVRAG NSMCE2 MTA2 MYBBP1A PPP2R1A SMC2 NUDT21 TCP1 SEC31A ADD3 TAF5 HNRNPD ISY1 DDX39A EIF3I RAVER1 XRCC5 CTTNBP2NL WIPF2 KLC4 CPSF1 HPS6 DPYSL3 RUBCN HGS PRKD2 DLD TSC1 CYFIP1 DPF2 MTCL1 TOP3A PRPF8 MAP2K2 WDR36 SMARCE1 ANAPC5 RRN3 AQR MED12 PTBP1 ELP3 CDC27 CLASP2 PMF1 BCAR1 LIG3 NOS1AP TUBGCP6 IRF2BP2 ANAPC4 BBX POLE3 TARDBP MED25 FANCE PPP6C SAP130 CPSF7 ILF2 EPS15 PAF1 DLAT RBBP4 ORC2 CAMK2B PBRM1 SEC16A PFKFB3 PRKAG1 PSMB3 HDAC2 DDX19A EIF3D RCOR1 PYCR1 USP15 YWHAB SNRPB2 YWHAG DDX21 MCM6 SMARCD2 TUBGCP5 CSNK2B THOC7 INTS8 WDR81 TERF2 CHD3 PSMD11 H2AC8 MARK2 P4HA1 MKLN1
